Paper: PMC7464102
Gene lists read by software from the paper's tables and supplementary files (Rummagene). Names were converted to human gene symbols, whatever the organism studied; row order is not kept.

Column: cancers-12-02040.nxml--Target
Caption: miRNAs as novel molecular targets in rectal cancer [63], which have been summarized in **Table 2**  MiRNAs as potential therapeutic targets in rectal cancerSOX2HSP27TYMSNOTCH-1SOX4OCT4, SOX2 and KLF4CCAR1IGF1E2F7ROCK1UBE2CFAS
Genes (9): CCAR1 E2F7 FAS IGF1 ROCK1 SOX2 SOX4 TYMS UBE2C
